Source: Rummagene, which extracts columns of genes from supplementary tables. Genes are given as human symbols even where the study used another organism, and not in the table's order.

Genes (9): ADGRL3, C6orf118, CPNE8, FNDC9, NPY, PDIA2, PTOV1, SAA1, TBC1D3K
Column: 41467_2025_Article_64006.nxml-Table_1-Nearest_gene; 41467_2025_64006_MOESM6_ESM.xlsx-Table1-Unnamed_9

Paper: PMC12508233
